Gene lists read by software from the paper's tables and supplementary files (Rummagene). Names were converted to human gene symbols, whatever the organism studied; row order is not kept.

Genes (17): ALKBH5, FTO, HNRNPA2B1, HNRNPC, IGF2BP1, IGF2BP2, IGF2BP3, METTL14, METTL16, METTL3, VIRMA, WTAP, YTHDC1, YTHDF1, YTHDF2, YTHDF3, ZCCHC4
Column: Table_3.XLS-m6A_Regulators_in_gliomas-GSE16011_8_Normal_Vs_276_glioma; Table_3.XLS-m6A_Regulators_in_gliomas-GSE16011_8_Normal_Vs_159_GBM; Table_3.XLS-m6A_Regulators_in_gliomas-GSE16011_8_Normal_Vs_24_LGG
Caption: level of CGGA and GSE16011 datasets (7.97E-05 < FDR < 0.04) (Figures 1B,C and **Supplementary Table S3**)  Differentially expressed m6A RNA methylation regulators and their validated and potential targets in glioma  Click here for additional data file

Genes (286): ADAP1, ADCY1, AIFM3, AK5, AMPH, ANK3, ANKS1B, ANXA2, APLP1, APOC1, ARHGAP44, ASPA, ATL1, ATP1A2, ATP1B1, ATP2B1, ATP2B2, ATP6V1A, ATP6V1E1, ATP6V1G2, ATP8A1, BAX, BCAS1, BIN1, BRINP1, CA12, CABP1, CALB1, CAMK2A, CAMK2B, CAMK2G, CAMK4, CAMKK1, CAMKK2, CAMKV, CARNS1, CBX2, CCK, CD200, CD44, CDS1, CELF4, CENPK, CHRM1, CLVS2, CNKSR2, CNP, CNTN2, CNTNAP2, COL18A1, COL5A1, CPLX2, CPNE6, CRYM, CYP4X1, DDN, DIRAS2, DLG2, DLL3, DMTN, DNAJB11, DNAJC6, DNM3, DOCK3, DPP10, DYNC1I1, ELAVL2, ENTPD3, EPB41L1, EPB41L3, EPHX4, ERMN, EZH2, FABP3, FAM131B, FAM171A1, FAM171B, FBXL16, FLNA, FXYD7, GABARAPL1, GABRA1, GABRA2, GABRB2, GABRG2, GAD2, GDA, GJB6, GJC2, GNAI1, GNAO1, GNG3, GOT1, GPC5, GRIN2A, GRM3, HAPLN2, HCN2, HDAC11, HES1, HPCA, HPCAL4, HPRT1, HSPA12A, HTR2A, IKBKB, INA, IQSEC1, ITPR1, JAKMIP1, KCNAB1, KCNAB2, KCNIP4, KCNJ3, KCNJ4, KCNQ3, KIAA0513, KLK6, LAMA4, LAMB1, LDB3, LGI1, LGI3, LIPE, LMAN2, LMTK1, MAG, MAP2K4, MAP6D1, MAP7D2, MAPK10, MAPKAPK2, MBP, MEPCE, MICU3, MOAP1, MOBP, MOG, MYRIP, NAPB, NASP, NCALD, NCDN, NCEH1, NCOA7, NCS1, NECAB1, NEFH, NEFM, NEGR1, NELL2, NES, NGB, NGEF, NOTCH1, NOTCH3, NPTN, NPTX1, NPY, NRF1, NRGN, NRIP2, NRN1, NRSN1, NRXN3, NSF, NUAK1, OLFM1, OMG, OPALIN, OTUD7A, OXCT1, OXR1, PACSIN1, PAK1, PCP4L1, PDE1A, PDE1B, PEX5L, PHLPP2, PHYHIP, PITPNM3, PLCL1, PLEKHA1, PLEKHB1, PLLP, PLOD3, PLP1, PPFIA2, PPM1H, PPM1K, PPP1R16B, PPP2R2C, PPP3CB, PPP3R1, PPP4R4, PRKAR2B, PRKCB, PRKCG, PRNP, PTGDS, PVALB, RAB3A, RAP1GAP2, RAPGEF4, RASAL1, RASGEF1A, RASGRF1, RBFOX1, RELA, REPS2, RGS7, RGS7BP, RIMBP2, RIMS3, RPS6KA2, RTN1, RTN3, S100A2, SCN1B, SCN2A, SCN2B, SEMA4D, SERPINH1, SERPINI1, SFRP1, SGTB, SH2D5, SH3BGRL2, SH3BP2, SH3GL2, SH3GL3, SHANK1, SLC17A7, SLC1A2, SLC24A2, SLC30A3, SLC32A1, SLC6A1, SLC6A15, SLC6A17, SLITRK1, SNAP25, SNAP91, SNCA, SNCB, SOX11, SOX2, SOX4, SPOCK1, SPOCK3, STMN2, STXBP1, STXBP6, SULT4A1, SV2B, SVIP, SVOP, SYN1, SYN2, SYNGR3, SYT1, SYT13, SYT4, SYT7, TAC3, TCF3, TESPA1, TIMP1, TK1, TMEM151B, TNFRSF12A, TOP2A, TP53I3, TPPP, TPRG1L, TUBA4A, TUBB4A, U2AF2, UBE2C, VAMP2, VEGFA, VPS37B, VSTM2A, WASF1, ZNF365
Column: Table_3.XLS-Targets_in_gliomas-Unnamed_0; Table_3.XLS-Targets_in_GBM-Unnamed_0; Table_3.XLS-Targets_in_LGG-Unnamed_0

Genes (11): COL18A1, IGF2BP2, METTL16, METTL3, NASP, PHLPP2, TIMP1, U2AF2, VEGFA, VIRMA, YTHDF1
Column: Table_10.XLS-Sheet1-Gene; Table_11.XLS-Sheet1-Gene
Caption: U2AF2, and VEGFA expressions showed positive or negative relationships with 45 anticancer drug responses (**Supplementary Table S10**)  Identification of 11 m6A RNA methylation regulators or targets for 81 anticancer drug responses in cancer cell lines  Click here for additional data file

Genes (5): IGF2BP2, METTL16, METTL3, VIRMA, YTHDF1
Column: Table_7.XLS-m6A-Target_cor_in_gliomas-Unnamed_0; Table_7.XLS-m6A-Target_cor_in_GBM-Unnamed_0; Table_7.XLS-m6A-Target_cor_in_LGG-Unnamed_0; Table_4.XLS-Validated_targets-WERname
Caption: performed correlation analyses for them in glioma, GBM, and LGG datasets. As summarized in **Supplementary Table S7**  The identified correlation between 5 m6A RNA methylation regulators and targets in glioma, GBM, and LGG  Click here for additional data file

Genes (44): ATP6V1G2, ATP8A1, CA12, CAMK2G, CBX2, CLVS2, COL5A1, DLL3, DNAJB11, DPP10, EZH2, GNAO1, GRM3, HES1, HPCAL4, JAKMIP1, LAMA4, LAMB1, MAPK10, MEPCE, METTL16, METTL3, NASP, NCEH1, NES, NOTCH3, NRF1, OMG, PDE1A, PLOD3, RELA, RTN3, SERPINH1, SH3GL2, SLC6A1, SOX11, SOX2, SOX4, TCF3, TNFRSF12A, TUBA4A, U2AF2, VIRMA, YTHDF1
Column: Table_7.XLS-m6A-Target_cor_in_gliomas-Unnamed_1

Genes (31): CA12, CAMK2G, CBX2, CLVS2, COL5A1, DLL3, EZH2, HES1, LAMB1, METTL16, METTL3, NASP, NCEH1, NES, NOTCH3, NRF1, OMG, PLOD3, RELA, SERPINH1, SH3GL2, SOX11, SOX4, TCF3, TK1, TNFRSF12A, TOP2A, TUBA4A, UBE2C, VIRMA, YTHDF1
Column: Table_7.XLS-m6A-Target_cor_in_GBM-Unnamed_1

Genes (23): ATP6V1G2, ATP8A1, COL5A1, CPNE6, CRYM, ENTPD3, GNAO1, HPCA, LAMA4, LAMB1, METTL3, NCEH1, OMG, PLOD3, RELA, RTN3, SERPINH1, SH3GL2, SLC6A1, TK1, TNFRSF12A, VIRMA, YTHDF1
Column: Table_7.XLS-m6A-Target_cor_in_LGG-Unnamed_1

Genes (181): ADAP1, AIFM3, AK5, AMPH, ANK3, ANKS1B, ANXA2, ASPA, ATL1, ATP2B2, ATP6V1A, ATP6V1E1, ATP6V1G2, ATP8A1, BIN1, CA12, CABP1, CALB1, CAMK2A, CAMK2B, CAMK2G, CAMK4, CAMKK1, CAMKV, CCK, CD44, CENPK, CNTNAP2, COL18A1, COL5A1, CPLX2, CPNE6, CRYM, DDN, DLG2, DLL3, DNAJB11, DNM3, DOCK3, DPP10, DYNC1I1, ENTPD3, EZH2, FAM171A1, FAM171B, FBXL16, FLNA, GABARAPL1, GABRA1, GABRG2, GAD2, GDA, GJB6, GNAI1, GNAO1, GNG3, GOT1, GRIN2A, GRM3, HAPLN2, HDAC11, HES1, HPCA, HPCAL4, HSPA12A, HTR2A, IGF2BP2, INA, JAKMIP1, KCNAB1, KCNJ3, KIAA0513, LAMA4, LAMB1, LDB3, LGI3, LIPE, LMTK1, MAP2K4, MAP7D2, MAPK10, MOAP1, MYRIP, NAPB, NASP, NEFH, NEFM, NEGR1, NES, NGEF, NPTX1, NRGN, NRIP2, NRSN1, NRXN3, NSF, OLFM1, OMG, OPALIN, OXCT1, PACSIN1, PCP4L1, PDE1A, PDE1B, PEX5L, PHLPP2, PHYHIP, PLCL1, PLEKHB1, PLOD3, PPFIA2, PPM1H, PPM1K, PPP1R16B, PPP2R2C, PPP3CB, PPP4R4, PRKCB, PRNP, PTGDS, PVALB, RAB3A, RAPGEF4, RASAL1, RASGRF1, REPS2, RGS7, RGS7BP, RIMS3, RTN1, RTN3, S100A2, SCN1B, SCN2A, SCN2B, SEMA4D, SERPINH1, SERPINI1, SH2D5, SH3BGRL2, SH3BP2, SH3GL2, SH3GL3, SHANK1, SLC17A7, SLC1A2, SLC24A2, SLC32A1, SLC6A1, SLC6A17, SLITRK1, SNAP25, SNAP91, SNCA, SNCB, SPOCK1, SPOCK3, STMN2, STXBP1, STXBP6, SULT4A1, SV2B, SVOP, SYN2, SYNGR3, SYT1, SYT13, SYT4, TIMP1, TK1, TNFRSF12A, TOP2A, TP53I3, TPPP, U2AF2, UBE2C, VAMP2, VEGFA, VSTM2A, WASF1, ZNF365
Column: Table_8.XLS-Glioma_in_4_datasets-Unnamed_0
Caption: datasets, and conducted a survival analysis for these genes via GSCA. As summarized in **Supplementary Table S8**  Identification and validation of 181 m6A RNA methylation regulators or targets associated with overall survival of cancer patients, including glioma, LGG, and GBM in 4 sets of CGGA mRNA datasets and GSCA database  Click here for additional data file

Genes (97): ANXA2, ATP6V1A, ATP6V1G2, ATP8A1, CABP1, CAMK2G, CAMK4, CCK, CD44, CENPK, CNTNAP2, COL5A1, CPLX2, DLG2, DLL3, DNM3, DOCK3, DPP10, EZH2, FAM171A1, FBXL16, FLNA, GABARAPL1, GABRA1, GABRG2, GNAI1, GNAO1, HPCAL4, HTR2A, IGF2BP2, INA, KCNAB1, LAMA4, LAMB1, MAPK10, MOAP1, NAPB, NEFM, NEGR1, NGEF, NRGN, NRIP2, NRSN1, OLFM1, OMG, PDE1A, PDE1B, PLCL1, PLEKHB1, PLOD3, PPM1H, PPP1R16B, PPP3CB, PPP4R4, PTGDS, PVALB, RAB3A, RAPGEF4, RASGRF1, REPS2, RGS7, RTN1, RTN3, S100A2, SCN1B, SCN2A, SCN2B, SERPINH1, SERPINI1, SH3BGRL2, SH3GL2, SH3GL3, SHANK1, SLC6A1, SLITRK1, SNAP25, SNAP91, SNCB, SPOCK1, STMN2, STXBP1, STXBP6, SULT4A1, SVOP, SYT13, SYT4, TIMP1, TK1, TNFRSF12A, TOP2A, U2AF2, UBE2C, VAMP2, VEGFA, VSTM2A, WASF1, ZNF365
Column: Table_8.XLS-LGG_by_GCSA-symbol

Genes (179): ADAP1, AIFM3, AK5, ANK3, ANKS1B, ANXA2, ASPA, ATL1, ATP2B2, ATP6V1A, ATP6V1E1, ATP6V1G2, ATP8A1, BIN1, CA12, CABP1, CALB1, CAMK2A, CAMK2B, CAMK2G, CAMK4, CAMKK1, CAMKV, CCK, CD44, CENPK, CNTNAP2, COL18A1, COL5A1, CPLX2, CPNE6, CRYM, DDN, DLG2, DLL3, DNAJB11, DNM3, DOCK3, DPP10, DYNC1I1, ENTPD3, EZH2, FAM171A1, FAM171B, FBXL16, FLNA, GABARAPL1, GABRA1, GABRG2, GAD2, GDA, GJB6, GNAI1, GNAO1, GNG3, GOT1, GRIN2A, GRM3, HAPLN2, HDAC11, HES1, HPCA, HPCAL4, HSPA12A, HTR2A, IGF2BP2, INA, JAKMIP1, KCNAB1, KCNJ3, KIAA0513, LAMA4, LAMB1, LDB3, LGI3, LIPE, LMTK1, MAP2K4, MAP7D2, MAPK10, MOAP1, MYRIP, NAPB, NASP, NEFH, NEFM, NEGR1, NES, NGEF, NPTX1, NRGN, NRIP2, NRSN1, NRXN3, NSF, OLFM1, OMG, OPALIN, OXCT1, PACSIN1, PCP4L1, PDE1A, PDE1B, PEX5L, PHYHIP, PLCL1, PLEKHB1, PLOD3, PPFIA2, PPM1H, PPM1K, PPP1R16B, PPP2R2C, PPP3CB, PPP4R4, PRKCB, PRNP, PTGDS, PVALB, RAB3A, RAPGEF4, RASAL1, RASGRF1, REPS2, RGS7, RGS7BP, RIMS3, RTN1, RTN3, S100A2, SCN1B, SCN2A, SCN2B, SEMA4D, SERPINH1, SERPINI1, SH2D5, SH3BGRL2, SH3BP2, SH3GL2, SH3GL3, SHANK1, SLC17A7, SLC1A2, SLC24A2, SLC32A1, SLC6A1, SLC6A17, SLITRK1, SNAP25, SNAP91, SNCA, SNCB, SPOCK1, SPOCK3, STMN2, STXBP1, STXBP6, SULT4A1, SV2B, SVOP, SYN2, SYNGR3, SYT1, SYT13, SYT4, TIMP1, TK1, TNFRSF12A, TOP2A, TP53I3, TPPP, U2AF2, UBE2C, VAMP2, VEGFA, VSTM2A, WASF1, ZNF365
Column: Table_8.XLS-Other_cancer_types_by_GCSA-symbol

Genes (283): ADAP1, ADCY1, AIFM3, AK5, AMPH, ANK3, ANKS1B, ANXA2, APLP1, APOC1, ARHGAP44, ASPA, ATL1, ATP1A2, ATP1B1, ATP2B1, ATP2B2, ATP6V1A, ATP6V1E1, ATP6V1G2, ATP8A1, BAX, BCAS1, BIN1, BRINP1, CA12, CABP1, CALB1, CAMK2A, CAMK2B, CAMK2G, CAMK4, CAMKK1, CAMKK2, CAMKV, CARNS1, CBX2, CCK, CD200, CD44, CDS1, CELF4, CENPK, CHRM1, CLVS2, CNKSR2, CNP, CNTN2, CNTNAP2, COL18A1, COL5A1, CPLX2, CPNE6, CRYM, CYP4X1, DDN, DIRAS2, DLG2, DLL3, DMTN, DNAJB11, DNAJC6, DNM3, DOCK3, DPP10, DYNC1I1, ELAVL2, ENTPD3, EPB41L1, EPB41L3, EPHX4, ERMN, EZH2, FABP3, FAM131B, FAM171A1, FAM171B, FBXL16, FLNA, FXYD7, GABARAPL1, GABRA1, GABRA2, GABRB2, GABRG2, GAD2, GDA, GJB6, GJC2, GNAI1, GNAO1, GNG3, GOT1, GPC5, GRIN2A, GRM3, HAPLN2, HCN2, HDAC11, HES1, HPCA, HPCAL4, HPRT1, HSPA12A, HTR2A, IGF2BP2, INA, IQSEC1, ITPR1, JAKMIP1, KCNAB1, KCNAB2, KCNIP4, KCNJ3, KCNJ4, KCNQ3, KIAA0513, KLK6, LAMA4, LAMB1, LDB3, LGI1, LGI3, LIPE, LMAN2, LMTK1, MAG, MAP2K4, MAP6D1, MAP7D2, MAPK10, MAPKAPK2, MBP, MEPCE, METTL3, MICU3, MOAP1, MOBP, MOG, MYRIP, NASP, NCALD, NCDN, NCEH1, NCOA7, NCS1, NECAB1, NEFH, NEFM, NEGR1, NELL2, NES, NGB, NGEF, NOTCH1, NOTCH3, NPTN, NPTX1, NPY, NRGN, NRIP2, NRN1, NRSN1, NRXN3, NSF, NUAK1, OLFM1, OMG, OPALIN, OTUD7A, OXCT1, OXR1, PACSIN1, PAK1, PCP4L1, PDE1A, PDE1B, PEX5L, PHLPP2, PHYHIP, PITPNM3, PLCL1, PLEKHA1, PLEKHB1, PLLP, PLOD3, PLP1, PPFIA2, PPM1H, PPM1K, PPP1R16B, PPP2R2C, PPP3CB, PPP4R4, PRKAR2B, PRKCB, PRKCG, PRNP, PTGDS, PVALB, RAB3A, RAP1GAP2, RAPGEF4, RASAL1, RASGEF1A, RASGRF1, RBFOX1, REPS2, RGS7, RGS7BP, RIMBP2, RIMS3, RPS6KA2, RTN1, S100A2, SCN1B, SCN2A, SCN2B, SEMA4D, SERPINH1, SERPINI1, SFRP1, SGTB, SH2D5, SH3BGRL2, SH3BP2, SH3GL2, SH3GL3, SHANK1, SLC17A7, SLC1A2, SLC24A2, SLC30A3, SLC32A1, SLC6A1, SLC6A15, SLC6A17, SLITRK1, SNAP25, SNAP91, SNCA, SNCB, SOX11, SOX2, SOX4, SPOCK1, SPOCK3, STMN2, STXBP1, STXBP6, SULT4A1, SV2B, SVIP, SVOP, SYN1, SYN2, SYNGR3, SYT1, SYT13, SYT4, SYT7, TAC3, TCF3, TESPA1, TIMP1, TK1, TMEM151B, TNFRSF12A, TOP2A, TP53I3, TPPP, TPRG1L, TUBA4A, TUBB4A, U2AF2, UBE2C, VAMP2, VEGFA, VPS37B, VSTM2A, WASF1, YTHDF1, ZNF365
Column: Table_5.XLS-DEGs_in_other_cancer_types-symbol
Caption: types, we performed a differential expression analysis in pan-cancers by GSCA. As summarized in **Supplementary Table S5**  Differentially expressed m6A RNA methylation regulators and their validated and potential targets in pan-cancers by GSCA  Click here for additional data file

Genes (290): ADAP1, ADCY1, AIFM3, AK5, AMPH, ANK3, ANKS1B, ANXA2, APLP1, APOC1, ARHGAP44, ASPA, ATL1, ATP1A2, ATP1B1, ATP2B1, ATP2B2, ATP6V1A, ATP6V1E1, ATP6V1G2, ATP8A1, BAX, BCAS1, BIN1, BRINP1, CA12, CABP1, CALB1, CAMK2A, CAMK2B, CAMK2G, CAMK4, CAMKK1, CAMKK2, CAMKV, CARNS1, CBX2, CCK, CD200, CD44, CDS1, CELF4, CENPK, CHRM1, CLVS2, CNKSR2, CNP, CNTN2, CNTNAP2, COL18A1, COL5A1, CPLX2, CPNE6, CRYM, CYP4X1, DDN, DIRAS2, DLG2, DLL3, DMTN, DNAJB11, DNAJC6, DNM3, DOCK3, DPP10, DYNC1I1, ELAVL2, ENTPD3, EPB41L1, EPB41L3, EPHX4, ERMN, EZH2, FABP3, FAM131B, FAM171A1, FAM171B, FBXL16, FLNA, FXYD7, GABARAPL1, GABRA1, GABRA2, GABRB2, GABRG2, GAD2, GDA, GJB6, GJC2, GNAI1, GNAO1, GNG3, GOT1, GPC5, GRIN2A, GRM3, HAPLN2, HCN2, HDAC11, HES1, HPCA, HPCAL4, HPRT1, HSPA12A, HTR2A, IGF2BP2, IKBKB, INA, IQSEC1, ITPR1, JAKMIP1, KCNAB1, KCNAB2, KCNIP4, KCNJ3, KCNJ4, KCNQ3, KIAA0513, KLK6, LAMA4, LAMB1, LDB3, LGI1, LGI3, LIPE, LMAN2, LMTK1, MAG, MAP2K4, MAP6D1, MAP7D2, MAPK10, MAPKAPK2, MBP, MEPCE, METTL16, METTL3, MICU3, MOAP1, MOBP, MOG, MYRIP, NAPB, NASP, NCALD, NCDN, NCEH1, NCOA7, NCS1, NECAB1, NEFH, NEFM, NEGR1, NELL2, NES, NGB, NGEF, NOTCH1, NOTCH3, NPTN, NPTX1, NPY, NRF1, NRGN, NRIP2, NRN1, NRSN1, NRXN3, NSF, NUAK1, OLFM1, OMG, OPALIN, OTUD7A, OXCT1, OXR1, PACSIN1, PAK1, PCP4L1, PDE1A, PDE1B, PEX5L, PHLPP2, PHYHIP, PITPNM3, PLCL1, PLEKHA1, PLEKHB1, PLLP, PLOD3, PLP1, PPFIA2, PPM1H, PPM1K, PPP1R16B, PPP2R2C, PPP3CB, PPP3R1, PPP4R4, PRKAR2B, PRKCB, PRKCG, PRNP, PTGDS, PVALB, RAB3A, RAP1GAP2, RAPGEF4, RASAL1, RASGEF1A, RASGRF1, RBFOX1, RELA, REPS2, RGS7, RGS7BP, RIMBP2, RIMS3, RPS6KA2, RTN1, RTN3, S100A2, SCN1B, SCN2A, SCN2B, SEMA4D, SERPINH1, SERPINI1, SFRP1, SGTB, SH2D5, SH3BGRL2, SH3BP2, SH3GL2, SH3GL3, SHANK1, SLC17A7, SLC1A2, SLC24A2, SLC30A3, SLC32A1, SLC6A1, SLC6A15, SLC6A17, SLITRK1, SNAP25, SNAP91, SNCA, SNCB, SOX11, SOX2, SOX4, SPOCK1, SPOCK3, STMN2, STXBP1, STXBP6, SULT4A1, SV2B, SVIP, SVOP, SYN1, SYN2, SYNGR3, SYT1, SYT13, SYT4, SYT7, TAC3, TCF3, TESPA1, TIMP1, TK1, TMEM151B, TNFRSF12A, TOP2A, TP53I3, TPPP, TPRG1L, TUBA4A, TUBB4A, U2AF2, UBE2C, VAMP2, VEGFA, VPS37B, VSTM2A, WASF1, YTHDF1, ZNF365
Column: Table_5.XLS-Total_genes-symbol

Paper: PMC8473691
